Paper: PMC10311793
Source: Rummagene, which extracts columns of genes from supplementary tables. Genes are given as human symbols even where the study used another organism, and not in the table's order.

Column: 12859_2023_Article_5394.pdf-0-Gene
Genes (13): BIN1 CR1 DAPK1 ECE1 GRN LDLR MTHFR NEDD9 SORCS1 SORL1 TF TFAM THRA
